Gene lists read by software from the paper's tables and supplementary files (Rummagene). Names were converted to human gene symbols, whatever the organism studied; row order is not kept.

Genes (205): RHBG FREM1 CFHR4 CCNA2 CENPA CDCA7 AOX1 HEPN1 HPR GAGE12D DSG1 KCNJ3 FOXM1 KIF18A PAGE1 CA5A UHRF1 HEPACAM ESCO2 SLC12A1 GTSF1 TM4SF5 HJURP ACSL6 PLA2G2A ARHGAP11B DEPDC1B MAGEA3 NR1I2 MAGEA6 RIPPLY1 IGFBP1 HGFAC PRR11 MPPED1 CYP4A11 SAA2 SLC1A2 TAT LECT2 SLC2A5 CYP11A1 A1BG CSAG1 SDS NEB PDIA2 TOP2A SSX4 CDCA2 DUOX2 UGT1A4 DLGAP5 CYP1A2 HPD CPS1 FST AGXT2 ASPDH SHCBP1 ADH1B ADH1A SAA4 SPP2 SAA1 CENPK HP BTNL8 CFHR2 SMC1B PTGFR SERPINA11 FTCD NWD2 MMP1 FMO1 CTNND2 NOTUM ABCB11 RUMY4 SCUBE1 TRIM55 NUF2 ETNPPL SUSD4 CLSPN CFHR1 MASP2 CD5L PLK1 TM4SF20 CYP39A1 SHBG KIF15 SLC27A5 ABCA8 ZNF648 APOA2 ECT2 ZPLD1 SLC25A47 LYPD6 ACOT12 SGO1 SLC13A3 CENPI APOF SLC44A5 UBXN10 HPX SERPINC1 CYP17A1 KIF2C MCM10 HAMP XRCC2 CYP3A4 UGT1A3 E2F8 GABRB3 KIF18B MCOLN3 KIF20A CTAG2 MYBL2 ANLN CDC20 CPLX2 SKA1 ACSS3 MBL2 CCL16 CYP1A1 UGT1A1 F9 CDO1 MAGEA12 C4BPA ADH4 CPN2 CKAP2L DEPDC1 NR1I3 UROC1 ZIC5 GLYAT RIBC2 GTSE1 APOC4 FHOD3 F12 KIF23 ALDH3A1 CYP2E1 C9 LCN2 PAH ALDH1L1 GAGE4 BIRC5 LYPD6B RELN GYS2 POLQ SLC13A5 UPP2 KIF4A ZIC2 SLC22A12 SLC6A2 CYP4A22 SEMA3E PCK1 BUB1 SLC6A12 SLC22A11 HSD11B1 SYT1 CA9 CSAG2 APCS CENPE OGDHL FREM2 CLDN2 CSAG3 CHI3L1 MEP1A CYP4F2 INS-IGF2 BUB1B PRAP1 ADH1C TROAP CYP8B1 OTC RAD54L TTK CIP2A E2F7 AQP9 SLC10A1 KIFC1 MELK FABP1
Column: Table_1.XLSX-Sheet1-Gene
Caption: a threshold value of |log2FC|> 1.2 and P < 0.01 from the cBioportal database (**Supplementary Table 1**)  Click here for additional data file

Genes (58): C3AR1 CD19 CD163 HAVCR2 STAT4 CD68 CD86 KIR2DL1 IL21 ITGAX CSF1R KIR2DL4 GZMA CCR8 PDCD1 IL17A KIR3DL2 CD3D KIR2DS4 TGFB1 ITGAM NRP1 IRF5 HLA-DRA VSIG4 CD1C HLA-DQB1 IFNG BCL6 KIR2DL3 STAT1 KIR3DL3 TBX21 HLA-DPA1 CD2 CD8A STAT6 GATA3 PTGS2 KIR3DL1 NOS2 STAT3 LAG3 HLA-DPB1 CCR7 MS4A1 FOXP3 SIGLEC5 STAT5A CTLA4 MS4A4A CD8B CD3E IL10 IL13 CCL2 CD79A STAT5B
Column: fmed-08-727965.nxml--Unnamed_1
Caption: and immune signature markers of various immune cells infiltrating HCC in the TIMER database (**Table 3**)  The association between the expression of SMC family members and the markers of immune cellsCD8ACD8BGZMACD19CD79AMS4A1CD3DCD3ECD2CCL2CD68IL10IRF5PTGS2NOS2MS4A4ACD163VSIG4ITGAMCCR7SIGLEC5HLA-DQB1HLA-DPB1HLA-DRAHLA-DPA1ITGAXCD1CNRP1KIR2DL1KIR2DL3KIR2DL4KIR3DL1KIR3DL2KIR3DL3KIR2DS4TBX21STAT1STAT4IFNGSTAT6GATA3STAT5AIL13BCL6IL21STAT3IL17AFOXP3STAT5BCCR8TGFB1PDCD1CTLA4HAVCR2LAG3CD86C3AR1CSF1R

Paper: PMC8437102
